Gene lists read by software from the paper's tables and supplementary files (Rummagene). Names were converted to human gene symbols, whatever the organism studied; row order is not kept.

Genes (47): AKT1 AR CASP3 CASP8 CAV1 CCND1 CDKN1B CREB1 CTNNB1 CXCL12 EGF EGFR EP300 ERBB2 ESR1 FOS HIF1A HSP90AA1 IL1B IL2 IL4 IL6 ITGB1 ITGB3 JUN KRAS MAPK1 MAPK14 MAPK3 MAPK8 MYC NFKB1 NFKBIA PPARA PTEN PTK2 RB1 RELA RHOA RXRA SMAD3 STAT1 STAT3 TGFB1 TNF TP53 VEGFA
Column: fcimb-12-964469.nxml--Gene_symbol
Caption: were discarded. Of these 64 targets, 47 were selected as HBV-related HCC targets ( **Table 2**)  Forty-seven HBV-associated HCC targets a ARESR1RXRAMAPK14RELACASP3TNFTP53AKT1IL6VEGFAIL1BMAPK1IL4NFKBIACCND1JUNCASP8FOSIL2HIF1AEGFRSTAT3STAT1CREB1RB1MYCPTENCAV1HSP90AA1MAPK3MAPK8PTK2CTNNB1ERBB2NFKB1PPARATGFB1EGFITGB3SMAD3CDKN1BCXCL12EP300ITGB1KRASRHOA

Genes (16): CASP8 CREB1 EGFR FOS HIF1A HSP90AA1 IL2 JUN MAPK3 MAPK8 MYC PTEN PTK2 RB1 STAT1 STAT3
Column: fcimb-12-964469.nxml--Gene_symbol_1

Genes (14): CDKN1B CTNNB1 CXCL12 EGF EP300 ERBB2 ITGB1 ITGB3 KRAS NFKB1 PPARA RHOA SMAD3 TGFB1
Column: fcimb-12-964469.nxml--Gene_symbol_2

Paper: PMC9420877
